Paper: PMC6831646
Gene lists read by software from the paper's tables and supplementary files (Rummagene). Names were converted to human gene symbols, whatever the organism studied; row order is not kept.

Column: fpls-10-01380.nxml--Water_full-spectra_VNIR_SWIR_validation
Genes (5): FOXE3, MSC, PITX3, SMARCD2, SMO
